Source: Rummagene, which extracts columns of genes from supplementary tables. Genes are given as human symbols even where the study used another organism, and not in the table's order.

Genes (5): ESR1 PPARA SREBF1 IGF2 LEP
Column: nihms-1511401.nxml--Toddler_Age-related_Methylation
Caption: different individuals, separate LME models were constructed for matched data in each age group (**Table 2**)  Age-related methylation by gene region and age groupLinear mixed models were used to model age-related methylation across the three age groups. Separate models were run for each gene; beta coefficients and associated p-values for age are reportedGeneLINE-1IGF2H19PPARALEPESR1SREBF1

Paper: PMC6494701
